Paper: PMC9950249
Source: Rummagene, which extracts columns of genes from supplementary tables. Genes are given as human symbols even where the study used another organism, and not in the table's order.

Column: 10495_2022_1775_MOESM18_ESM.xls-Map-Unnamed_8; 10495_2022_1775_MOESM18_ESM.xls-Map-Unnamed_9
Caption: Supplementary Material 18
Genes (19): NELL2, BMX, C3, APC, XIAP, ADAMTS5, CD46, HMOX1, PARK7, RBP4, IL23A, FUT4, PLOD1, HAVCR1, CHI3L1, CARTPT, EXTL2, PIM2, ALK

Column: 10495_2022_1775_MOESM18_ESM.xls-Chart_1-Unnamed_36
Caption: Supplementary Material 18
Genes (11): SOX2, SEMA3A, TXK, ZAP70, SYK, FUT4, TRPM7, TAF4, SSTR5, TNK1, SERPING1
